Source: Rummagene, which extracts columns of genes from supplementary tables. Genes are given as human symbols even where the study used another organism, and not in the table's order.

Genes (390): ABCA1, ABCE1, ABR, ACOT6, ACTN4, ACVR2B, ADAM9, ADCY4, ADGRB3, AKR7A2, AMBRA1, ANKRD27, ANXA3, APOA1, ARHGAP24, ARHGAP27, ARHGAP8, ARRB2, ARRDC3, ASF1A, ASPA, ATF5, ATG5, ATP2B3, ATP5IF1, AURKA, BACH1, BAIAP2L1, BCL2, BCR, BMP5, BSG, BTC, C5AR2, CACNA2D2, CALCR, CALM1, CALR, CAPZA1, CAV3, CCDC125, CCDC22, CCDC3, CCDC40, CCL8, CD1E, CD209, CD36, CD38, CD44, CD74, CD79A, CD8A, CDC25C, CDC6, CDK10, CEACAM1, CELF6, CEP68, CER1, CFAP73, CHRNA9, CHTOP, CNOT9, CNTNAP2, CPAP, CTTNBP2NL, CXCL10, CXCR2, CYCS, CYFIP1, DAAM1, DDRGK1, DHCR24, DNAAF2, DNAJA1, DNMT3A, DOCK8, DOK5, DPAGT1, DUSP9, ECH1, EFNB2, EIF2S1, ELAVL1, EOGT, EPHA7, EPO, ERCC3, ERN1, ESRRA, ESS2, ETFBKMT, ETS1, ETV2, FABP5, FAM86B1, FCER1G, FER, FFAR4, FGA, FGF4, FGF9, FGG, FIGN, FLNA, FLT3, FXYD5, FXYD6, GDPD5, GLRA1, GLRX, GLUL, GNA15, GNAT1, GOLPH3, GPATCH3, GPR20, GPR84, GRAMD4, GREM1, GSTA1, GTF2I, HACD3, HADH, HAND1, HAUS7, HGF, HIF1A, HMMR, HNRNPL, HOXA2, HOXA9, HOXB3, HOXB6, HOXD13, HPCA, HPX, HS2ST1, HSD3B2, HSF4, HSPA1A, HSPA1L, HSPA5, HTT, IBTK, IDE, IGSF22, IHO1, IL36A, INSR, IQGAP1, IRAK2, IRF8, ITGA5, ITGB1, ITK, ITSN1, JCAD, JMJD6, JUN, KCNC1, KCNC2, KCNC3, KCNH2, KCNK15, KCNK4, KIT, KRT8, KRTAP10-11, LAMP1, LBP, LCE2B, LEMD3, LLGL1, LRIG2, LRP6, LRP8, LRRC4C, LRRC52, LSM14A, LYN, MAF, MAGEA2B, MAP1LC3A, MAP2K1, MAP3K10, MAP4K2, MAPK1, MAPK8, MAPRE1, MAPT, MATN2, MELTF, MEN1, MEPE, MGMT, MLH3, MMP8, MSH2, MSX1, MTERF4, MTM1, MUC21, MYH10, MYLK3, MYO18B, MYOG, NAE1, NCBP1, NCKAP1L, NCOA1, NDFIP1, NEDD4, NELFA, NFE2L2, NIPBL, NKD1, NKX2-2, NLE1, NLGN2, NLGN4Y, NPFF, NPLOC4, NPNT, NPPC, NR1H4, NRP1, NTN3, NTRK3, NUDT17, NYAP1, OAS2, OGN, OPN1MW, OR4F15, OR4F6, OR51I2, OR51T1, OSM, OTP, OTULIN, P2RX1, P2RY2, PAF1, PAK1, PBX1, PCGF2, PCSK5, PDE3A, PDE5A, PDGFRB, PDK4, PEBP1, PGAM2, PID1, PIP4K2A, PITPNA, PKD1, PKD2, PLAU, PLCB4, PLCG2, PLXNA3, POU3F4, POU4F1, PPM1A, PPP2R1B, PPP3R1, PRAMEF10, PRDM1, PRKACA, PRKACG, PRKAR2B, PRKCH, PRKD2, PROK2, PSD, PSEN1, PSMD11, PSMF1, PTEN, PTGER4, PTK7, PTPRN, PYCARD, RAB11A, RAB3GAP2, RAC1, RAD52, RALA, RALB, RBM4, RELN, RETN, RETSAT, RGN, RGS2, RIPOR2, RNASE7, RNF152, ROCK1, RPA2, RPL12, RPL7A, RPS9, SACK1D, SARM1, SATB1, SCAP, SCARB1, SCARF1, SCN4B, SEC16B, SENP1, SERPINA2, SERPINB12, SERPINE1, SETDB2, SFRP1, SFTPD, SH3RF1, SLC13A3, SLC25A33, SLC27A1, SLC39A3, SLC9A4, SLITRK6, SMAD4, SMG7, SMG9, SNX5, SOCS2, SOX11, SOX4, SPARC, SPTA1, SRP14, STAR, STAT5B, STK39, STOML2, STXBP2, STXBP3, STYXL1, SWAP70, SYT7, TAF1, TAT, TBK1, TBX1, TBXT, TEX19, TF, TFAP2B, TFDP2, TGFB2, THEM5, THG1L, THY1, TLL2, TMEM43, TNFRSF11A, TNKS, TNNC1, TP63, TPGS1, TPM1, TRAF5, TRAPPC12, TRAPPC2, TREML4, TRIM23, TRIM54, TRMT1L, TRPC4AP, TWIST1, UBE2Z, UBR4, UFL1, UNC119, VEGFC, VIM, VIT, VSTM2A, WASHC2C, WNT7B, WRAP73, ZNF423, ZSWIM5
Column: bt-30-1-98-supple2.xlsx-GO_BP-Unnamed_335

Genes (404): ABCC8, ACO1, ACP3, ACSL1, ADGRA2, ADGRB2, AIM2, AKR1C3, ALAS2, ALG14, ALS2, AMFR, ANAPC2, ANO6, ANPEP, ANXA5, ANXA8, APBB1, ARC, ARHGEF2, ARL1, ARRB2, ASMTL, ASS1, ATP5F1A, ATRX, BCL2, BCL2L13, BCL6, BECN1, BFSP2, BIN1, BIRC2, BLVRA, BPNT2, BRK1, BRWD3, BUB1, C17orf75, C1QL4, CACNB1, CAPN3, CAPZA2, CARD10, CARMIL1, CASP3, CASP8AP2, CASR, CC2D2A, CCK, CCL11, CCL19, CD19, CD274, CD2AP, CD3G, CD5, CD79B, CD81, CDC20, CDC42SE1, CDK16, CDT1, CELF4, CELF5, CER1, CKAP2, CLEC7A, CNEP1R1, CNOT7, CPEB3, CPNE6, CRLF2, CRTC2, CXCR3, CYP4A22, DDN, DDR2, DGAT1, DLD, DLL4, DNAAF19, DOCK8, DPYS, DRD2, DVL1, DYNLL1, ECPAS, ECT2, EDEM2, EDN1, EGF, EIF2AK2, EIF3C, EMP2, ENO1, ENPP1, ENTPD1, ENY2, EPB41L5, EPHA2, EPHA8, EPOR, ERCC6, ESR1, ESRRB, ETV2, EZR, FAM20B, FAM20C, FBXL7, FBXO7, FCGR1A, FCGR2B, FER, FES, FGB, FGF10, FGF8, FGR, FIGNL2, FKBP1B, FOXA1, FOXF1, FXYD4, FXYD5, GBA1, GJB2, GLRB, GLUD1, GNA11, GNAI1, GNAI2, GNAT2, GNL3, GPC3, GPR21, GPSM3, GRIPAP1, GSN, GSTA2, GSTM2, H2BC12, HAND2, HAUS2, HCN2, HDAC1, HDAC10, HDAC2, HEY2, HIF1A, HK1, HK3, HLX, HMX3, HNRNPU, HOXA11, HOXB1, HOXB7, HOXB8, HP, HPGD, HRAS, HSPA1A, HSPA1B, HSPA1L, HSPA2, HTR2B, ID2, IDH1, IFNG, IFT54, IFT57, IL10RA, IL36R, INS, IRF1, IRS1, ISG20L2, ITGA7, ITGAV, ITGB2, JAK2, JUNB, KCNC2, KCNC4, KCNJ1, KDM3A, KIT, KLHL3, KMT2D, KPNA1, KRTAP10-2, LAMP2, LAMTOR2, LATS2, LDLR, LGALS3, LITAF, LONP2, LRP5, M1AP, MACIR, MAGEA1, MAP3K11, MAPK3, MARVELD3, MATN1, MAX, MCOLN1, METAP1, METAP1D, MIF, MIP, MMP14, MMP9, MSH4, MSX2, MT4, MYBPC1, MYH11, MYOCD, NAE1, NBEAL2, NCK1, NCKAP1L, NDC1, NDEL1, NDN, NDRG2, NDUFAF7, NEDD8, NFASC, NKD2, NKX6-1, NPR1, NR1D1, NR4A2, NR4A3, NRP1, NTSR1, OAS3, OR4F15, OR51A4, OR52D1, OR7G2, OXT, P2RX3, P2RX7, P2RY4, PAEP, PARD3, PAX5, PAX6, PBX3, PDE4B, PDE5A, PDGFA, PERP, PEX11B, PFN1, PGD, PHLDB1, PIK3R4, PINLYP, PIWIL1, PKD2, PKIA, PKLR, PKN1, PLA2G1B, PLAUR, PLCD1, PLCG1, PLCL2, PLEK, PLEKHA1, PLPP7, POMC, POU4F2, PPARD, PPM1F, PPM1G, PPP1R2, PPP2R1A, PRKAA1, PRKACA, PRKCE, PRKD2, PRKG2, PRL, PSMD12, PTCH2, PTGES, PTGFR, PTK2B, PTPN2, PTPRN2, PYDC1, RAB11A, RAB22A, RAB29, RAB4B, RAC2, RAF1, RALB, RBM8A, RBMY1A1, RBX1, RGS3, RHOA, RHOT1, RND2, RNF10, ROCK1, RPL23A, RPL26, RPL8, RPS14, RPS19, RPS6KB1, RSAD2, S1PR4, SAR1A, SAR1B, SCN5A, SDCBP, SELENOT, SEMA3D, SEMA4G, SERBP1, SERPINB11, SERPINF1, SESN1, SFRP2, SH3TC2, SHC1, SHISA8, SHTN1, SLC26A6, SLC40A1, SLC8B1, SLITRK5, SMAD7, SMC3, SNW1, SNX3, SOX13, SOX9, SP1, SP3, SPTAN1, SRC, SRP19, SSNA1, ST8SIA3, STAT3, STEAP2, STK11, STK31, SULF1, SUMF1, SUMO2, SUPT6H, SVBP, SYS1, TAB2, TAF4, TAF5, TAFA3, TBC1D10A, TBC1D9, TBX1, TBX2, TDO2, TESPA1, TFF1, TGFB1, TGFB2, TGFBI, TIE1, TIGAR, TNFRSF21, TNNC1, TNNT2, TRAF6, TSC1, UBA52, UBE2V2, UNC13A, UPF1, USP24, USP44, VAMP7, VCX3B, VIP, VSIR, WNT10B, XIAP, ZFP36, ZNF205, ZNF345, ZRANB1, ZRSR2
Column: bt-30-1-98-supple2.xlsx-GO_BP-Unnamed_336

Genes (385): AATF, ABCA1, ABCG5, ACTN2, ADGRB3, AGA, AIRE, AKR1B10, AKR1C3, ALAD, ALB, ANXA2, ANXA5, APOB, APOBEC3A, ARAF, ARF1, ARG1, ARK2C, ARRB1, ASCL1, ATP11C, ATP13A2, ATP2B4, ATP7A, ATXN1L, ATXN3, BBS7, BBX, BCL2, BDKRB1, BDKRB2, BEND6, BLOC1S3, BLVRB, BRMS1, BST2, BTRC, BUB1B, C9orf72, CACNB2, CALM1, CAMTA2, CAPZB, CASR, CBR1, CCL13, CCL2, CCL21, CD247, CD27, CD40LG, CD5L, CD63, CD9, CDA, CDC27, CDC42, CDC42SE2, CDCA8, CDK1, CENPS, CENPW, CEP72, CEP83, CHFR, CLASP2, CLIC6, CLN6, CNOT7, COBL, COMMD9, CPEB3, CPNE5, CXCL12, DBNL, DIAPH3, DLG5, DNM3, DPY19L4, DPYSL3, DRD3, DVL2, DYNLL1, DYSF, EDN3, EED, EGFR, EIF2AK3, EIF3D, EIF4E2, ENTPD2, EPHB1, EPN1, EPS8, EPS8L2, ERG, ESR2, ETS1, EXO1, EZH2, FAT4, FBXW7, FCN3, FER, FERMT3, FES, FGA, FGF1, FGF10, FGF18, FLT3, FNIP2, FOXF1, FSCB, FXYD4, GAB1, GALR2, GAS6, GATA2, GATA3, GBP1, GCG, GFPT2, GJB3, GLRX, GLUD2, GNAI2, GNAL, GNB1, GNG3, GNG5, GPATCH2, GPR68, GPSM1, GRIPAP1, GSTA3, GSTM4, GTF2H5, H1-7, HGF, HK2, HLA-F, HNF4A, HNRNPU, HOXB2, HOXB3, HOXB8, HOXD3, HP1BP3, HPN, HPR, HSD11B2, HSP90AA1, HSPA1B, HSPA2, HSPA9, HSPD1, HTR3A, HYCC2, ID1, IFNG, IFT172, IGF1, INO80, INPPL1, INSR, IRF3, ITGA8, ITGAD, ITGB1, ITGB1BP1, ITGB3, ITK, JAK3, JUND, KANK1, KCNC3, KCNJ2, KLF11, KPNA2, KRTAP10-5, KRTCAP2, LARP1, LAS1L, LBP, LCK, LEP, LHX2, LIMK1, LMO3, LMOD1, LRRC55, LTF, MACF1, MAGEA2, MAGEA3, MAPK1, MAPK15, MATN2, MCFD2, MED1, MED25, METTL21C, METTL3, MLKL, MMP3, MNDA, MST1, MTCH1, MUC1, MYBPC2, MYH13, NCK2, NCOA4, NCOR2, NDUFS3, NEDD4, NELL1, NLGN1, NME1, NOD2, NPAS4, NPR2, NUP153, OPRK1, OR51A2, OR52H1, OR7G2, OR7G3, P2RX4, P2RY1, P2RY6, PAFAH1B1, PAPLN, PARL, PCK1, PDCD4, PDE4D, PDGFB, PDPK1, PECR, PENK, PGF, PGK1, PHLDA3, PIAS1, PIP5K1A, PLA2G2A, PLA2G6, PLAA, PLCB1, PLCD1, PLCG1, PLCG2, PLCL2, PLN, PLSCR1, POC1A, POR, POU4F3, PPP1R9A, PRKAA2, PRKACB, PRKAG1, PRKCQ, PRKCZ, PRL, PRLR, PRMT2, PROX1, PROX2, PRTN3, PSMD13, PSME4, PTGES, PTGIR, PTGS2, PTK2B, PTK7, PTPN6, PTPRD, PTPRO, RAB24, RAC3, RAD21L1, RALB, RANBP3L, RAP1A, RBM10, RELA, REXO4, RGS2, RGS4, RHEB, RIPK1, RMC1, RNF11, RNF115, RP9, RPL24, RPL9, RPS15, RPS3, RPS6KA1, RRM2B, SAXO6, SBDS, SCEL, SCG2, SCN7A, SEC14L1, SEMA4G, SEMA5A, SFRP1, SFRP4, SHANK1, SHROOM3, SIGLEC10, SKP1, SLC25A5, SLC9C2, SLPI, SMAD6, SNX12, SNX13, SNX14, SNX3, SOCS2, SOX11, SPARC, SPINT4, SPN, SPTB, SRD5A1, SRP54, STAU1, STK26, STX18, SUCLG2, SUMO1, SYK, TAB3, TAF10, TAF7, TBX15, TBX2, TBX3, TCHP, TENM4, TFF2, TGFB2, TGFBR1, TGM1, TIMP1, TIPIN, TLR8, TM9SF3, TMEM14B, TNIK, TNNI1, TOMM20, TP53, TPI1, TRIM25, TRIM32, TRIM71, TRMT61B, TRPM4, TTLL10, TTN, TWIST1, UBB, UBE2K, VAMP1, VEGFD, VIP, WNT11, WNT3A, XPO1, ZDHHC16, ZFHX3, ZFYVE9, ZNF830, ZSWIM6
Column: bt-30-1-98-supple2.xlsx-GO_BP-Unnamed_337

Genes (393): ABCG1, ACACB, ACAN, ADAM15, ADGRB3, ADNP2, AFDN, AKT2, ALDOA, ALOX12, ANAPC4, ANGPT1, ANKRD27, ANXA1, ANXA7, APBB1, APC, APCS, APEX1, APOA2, APOBEC3F, APOD, ARHGEF9, ARID3A, ARPC5L, ARRB1, ASF1B, ATF6, ATG16L1, ATP1A1, ATP4A, ATP5PO, ATP7A, AUTS2, BAK1, BCL3, BDKRB1, BID, BRCA2, CABP4, CACNB3, CAMK1, CAMK4, CAMSAP3, CARD11, CAT, CAV1, CBFB, CBX8, CCDC125, CCKBR, CCL14, CCND1, CCNJ, CD14, CD200, CD28, CD40, CD6, CDC7, CDK5RAP2, CEACAM1, CEP55, CFLAR, CHMP6, CHST11, CLCF1, CNOT3, COP1, CRLF2, CXCL11, CYFIP1, DDHD2, DDRGK1, DERL2, DKK1, DKKL1, DR1, DUOX1, DUOX2, DVL3, ECHDC1, EDF1, EGF, EGR2, EIF2D, EIF4G1, ELFN1, EMILIN2, ENY2, EP300, EPHA2, EPHB2, EPS15, ESRRA, ETV2, EXOC4, EZH2, F7, FBXL3, FCGR2B, FES, FGB, FGF1, FGF16, FGF2, FGFR1, FKBP1A, FNIP1, FOSL1, FOXC1, FOXRED1, GALP, GAS6, GATA3, GATA4, GCLC, GDF3, GDNF, GMPR, GNAI2, GNAO1, GNAT1, GNGT1, GPLD1, GRAMD4, GSTA4, GSTP1, HAS2, HBP1, HECW1, HES1, HFE, HIPK2, HK2, HOXB3, HOXB9, HPX, HS3ST4, HSD3B1, HSF1, HSP90AB1, HSPA13, HSPA5, HSPA8, HSPB1, IBA57, ICAM1, IFI16, IFIH1, IFT22, IFT80, IGF1R, IL33R, INPP5K, INSR, IRAK1, IRF4, ITCH, ITGAL, ITGB3, ITGB8, ITPKB, ITPR1, JAM3, KARS1, KAT2A, KAT8, KBTBD6, KCNC4, KCND1, KCNG2, KCNIP4, KCNJ3, KCNJ8, KDM3B, KRAS, KRTAP10-8, KTN1, LCN2, LEMD2, LGALS9, LPAR4, LRRC4C, LSM1, LTF, LYN, MACROD1, MAG, MAP1A, MAP7D1, MAPK1, MAPK3, MAPK8IP3, MATN3, MAX, MBD2, MDK, MFF, MGARP, MINAR1, MINK1, MKKS, MLH1, MMP2, MMP8, MNS1, MTAP, MTNR1B, MYBL1, MYBPC3, MYL2, MYOM1, NANOS3, NDUFB11, NEDD9, NELFB, NFE2L1, NFKBIZ, NHLRC1, NIPBL, NKX2-1, NLRP12, NLRP14, NME2, NOG, NPTX1, NR1D1, NR1H4, NR1I2, NRG1, NSMF, NSUN4, NTN1, NUDT16, NUP58, OMG, OR52N4, OR7A10, OR7G3, P2RX5, P2RX7, P2RY11, PAK1, PAX7, PCK2, PCNT, PDCD4, PDGFB, PDGFRA, PEX11A, PGK2, PGLYRP1, PGR, PINX1, PLA2G3, PLA2G4A, PLCG1, PLCG2, PLCL2, PLEC, PLEK, PLEKHF1, PLXND1, PNPO, POU5F1, PPP1R14B, PPP1R8, PPP3CC, PRKACG, PRLR, PRNP, PSMA1, PSMD9, PSME1, PTGER4, PTPN11, PTPRC, PTPRO, PTPRR, PUM2, PYCARD, QTRT1, RAB11A, RAB11FIP4, RAB15, RAB17, RAB25, RAP1B, RB1, RBFOX1, RELA, RELN, RGPD1, RNF130, RNF43, RNMT, ROCK2, RPL10, RPL26, RPS13, RPS16, RPS6KA3, RRAD, RRAS, RRS1, RYR1, S100A14, S100A7, SCN8A, SEC22C, SEC61A1, SELENOT, SEMA3E, SEMA3F, SF3B5, SFTPA1, SH3BP1, SH3RF3, SHC2, SHMT1, SIK2, SIRT1, SLA2, SLAIN2, SLC12A5, SLC1A1, SLC25A6, SLC37A2, SLFN11, SLIT2, SLX4, SMAD3, SMTNL1, SNX12, SOCS7, SPN, SPTA1, SPTBN1, SREBF1, SRP68, SRSF6, STOML2, STX1A, SUCLG1, SUMF1, TAC1, TAF9, TAOK1, TBX1, TBX3, TBX5, TCF7, TENM3, TERF1, TFF3, TGFB3, TGFBRAP1, TGM3, THBS1, THOC1, TIPRL, TLR9, TMEM100, TMEM106B, TMEM127, TNFSF18, TNFSF4, TNNI3, TOLLIP, TPR, TRARG1, TRIM26, TRIM37, TRIM58, TRIP13, TRPV1, TST, TWIST1, TXNDC8, UBC, UBE2M, UPF1, USP21, UVRAG, VAMP2, VAMP7, WDR45B, YWHAB, ZBTB16, ZDHHC24, ZEB2, ZNF580
Column: bt-30-1-98-supple2.xlsx-GO_BP-Unnamed_338

Genes (385): ACSL6, ACSS2, ACTN2, ACVRL1, ADAM15, ADIPOQ, AFF4, AGER, AGO1, AIF1, AKAP6, ALG2, ANK2, ANO6, ANXA2, APBA1, APPL2, ARF1, ARG1, ARID1A, ARL5A, ARL8B, ARRB2, ASF1A, ATP1A2, ATP4B, ATP5F1B, ATP7B, AURKA, AURKAIP1, BAD, BAG2, BARX2, BDKRB2, BIRC5, BMP10, BPI, BRAF, BTG4, BTRC, C1GALT1C1, CALCOCO1, CALM2, CALM3, CAPZA3, CAV3, CBLC, CCDC88A, CCL15, CCL2, CCNF, CD4, CD40, CD40LG, CDA, CDC45, CDC50A, CDH1, CDKL1, CELSR1, CEP192, CFAP44, CFAP73, CHORDC1, CHST11, CLEC4E, CLSPN, CPLX3, CPNE1, CXCL1, CXCL17, CYP4V2, DCLRE1C, DCSTAMP, DCTN4, DDIT4, DEFB104B, DENND5A, DHFR2, DNAJA1, DND1, DSTYK, DUOXA1, DUSP1, DVL2, DYNC2H1, DYRK1A, EFNB2, EHHADH, EIF2AK4, EIF5A, EIPR1, EP300, EPB41L5, EPHB3, EPO, EPPIN, ERBB2, ESR1, ESRP1, ESRRB, ETS1, ETV5, F2, FABP3, FBXL15, FCN1, FGD1, FGF10, FGF2, FGF4, FGF7, FGFR2, FIGLA, FKTN, FLI1, FLT3LG, FOS, FOXF2, FOXO1, FOXO4, FOXP3, GATA6, GCLM, GDF3, GFI1, GHRL, GNAO1, GNAQ, GNAS, GNAT2, GNGT2, GORASP1, GPR4, GSK3A, GSTM1, GSTZ1, GUF1, H2BC11, HAUS7, HHEX, HIF1A, HK1, HK3, HLA-A, HMGB1, HNF1B, HOXB8, HOXC4, HOXD3, HRAS, HRG, HS3ST3B1, HSD3B2, HSP90AA1, HSP90AB1, HSPA1A, HSPA5, IFNA1, IFNL1, IGBP1, IK, IKZF3, IL23A, INSYN1, IQGAP1, IRAK2, IRF7, IRS4, ISY1, ITGA2, ITGAM, ITGB1BP1, ITGB5, ITSN2, JAG2, JAK1, KCND2, KCNJ11, KCNJ4, KCNK10, KRT38, KRT8, KRTAP10-3, LACRT, LAGE3, LAMP1, LCN1, LCP1, LEF1, LETM1, LGMN, LHX8, LOXL4, LRRN1, LYN, MAD1L1, MAK, MAP3K5, MAPK3, MAPK8IP3, MAPT, MBD1, MBD2, MBD3, MBL2, MEGF11, METTL6, MFHAS1, MICAL3, MKKS, MKS1, MLXIPL, MLYCD, MMP12, MPL, MPO, MTBP, MTOR, MUL1, MYH3, MYL3, MYLK, MYOG, NCK2, NCR1, NFE2L2, NGEF, NGF, NLRP10, NLRP2B, NOD2, NOTCH1, NOTCH4, NOX4, NPHP4, NPLOC4, NPTX2, NRG1, NRK, NRP1, NRP2, NSFL1C, NSMAF, NTNG1, NUDT1, NUDT11, OPA1, OR2T2, OR56B2, OR7A10, OTUD7B, P2RX7, P3H1, PAF1, PAXIP1, PDLIM7, PENK, PF4, PGM1, PLA2G5, PLCB1, PLCZ1, PLEK, PLEKHG2, PLG, PODXL, POLR3D, POMT2, POT1, PPP3CB, PPP3R1, PRKAA1, PRKAR2B, PRLH, PROC, PROX1, PSEN1, PSME2, PSME4, PTH, PTPN22, PTPRG, PTPRJ, PTPRS, PYCARD, RAB3GAP1, RABEP1, RBM4B, RBPMS2, REST, RET, RGL3, RHOBTB2, RHOF, RIPK2, RNF148, RNF5, RPEL1, RPL11, RPL27, RPS17, RPS26, RPS3, RPTOR, RTKN, RYR2, S100A1, S100A8, SCN9A, SELENOS, SEMA4C, SEMA4G, SERPINB5, SERPINE1, SERPINF2, SHH, SHMT2, SHTN1, SIGLEC16, SIPA1L1, SLC13A4, SLC17A7, SLC1A2, SLC46A2, SLIT2, SLK, SMAD3, SNCA, SOCS3, SOCS5, SPINK9, SPTBN2, SRC, SRP72, STOX1, STX3, SUCLA2, SYCP3, SYDE2, SYK, SYNE2, SYPL2, TAF10, TBX2, TBX6, TCF21, TCHH, TET3, TFRC, TGFA, TIMP1, TLR1, TMEM119, TMEM259, TNFRSF4, TNNT2, TOMM22, TPCN2, TPM1, TREM2, TRPV4, TSPYL2, TTBK1, TUBA1A, UBQLN1, UBQLN2, UCP2, UFL1, USP30, USP50, VAMP7, VCP, VCX, VEGFA, VSNL1, WFDC8, WWTR1, XCL1, YWHAZ, ZC3HAV1, ZDHHC23, ZFP36L1, ZP2, ZW10
Column: bt-30-1-98-supple2.xlsx-GO_BP-Unnamed_339

Genes (387): ABCB7, ABCD2, ABITRAM, ABL1, ACACA, ACER3, ACHE, ACOD1, ADAD1, ADGRG1, ADGRG3, ADIPOR1, AIF1, AIFM1, AKAP4, ALDH3A1, ALOXE3, AMBRA1, ANG, ANK3, APLNR, APOA1, ARB2A, ARG2, ARHGAP12, ARHGAP18, ASH2L, ATL3, ATP1A3, ATP5IF1, ATP7A, AXL, B3GAT3, BAIAP2L1, BLID, BLM, BRINP3, BTBD6, BUB3, C5, CAAP1, CACNB4, CALM3, CAMSAP2, CAPG, CAPZA3, CARD11, CAV1, CBFA2T3, CCL16, CCL28, CCL5, CD244, CD74, CD9, CDK5R1, CEP72, CHMP1A, CKLF, CLDN17, CLEC4D, CLIC5, CLTRN, CNOT4, CNPPD1, CTR9, CWC25, CX3CL1, CYP2S1, DGAT2, DNAJB1, DNAJC1, DPEP1, DPM3, DUSP3, DYRK1A, EEFSEC, EGR2, EHF, ELANE, ELMOD3, EMC10, EOMES, EPB41L5, EPGN, EPHA4, EPHB4, EPM2AIP1, ERAP1, ERBB2, ERBB3, ESR2, ESRRG, EVI2B, EZH2, EZR, F2R, FAM89B, FBN2, FBXO2, FCN2, FFAR3, FGF10, FGF3, FGF7, FGG, FLNA, FLT1, FOXO3, FZD9, GALNT9, GALR2, GAS6, GBP1, GCNT3, GDF15, GLG1, GLP1R, GMPS, GNA14, GNAS, GNB1, GOPC, GOT1, GPD1, GPM6A, GPR149, GRHL3, GRM1, GSK3B, GSN, GSTM2, GSTZ1, H4C15, H4C9, HACD2, HAS2, HAUS6, HCAR2, HCCS, HES1, HLA-A, HLA-B, HLCS, HMGB1, HMOX1, HOXA5, HOXC10, HOXC5, HPGDS, HS3ST3A1, HSD11B2, HSP90AA1, HSP90AB1, HSPA5, HSPA8, HTR1B, HTRA3, IFIH1, IFNA2, IFT140, IGF1, IGF2, IL10RA, IL18RAP, IL20, IL27RA, IL31, IMMP1L, IRS1, ITGA4, ITGAM, ITGAV, ITGB6, JAK3, JUN, KCND1, KCND3, KCNJ5, KCNN4, KDM2B, KDR, KIF27, KLHL22, KMT2D, KREMEN2, KRT19, KRT37, KRTAP12-3, LAMTOR1, LATS2, LEPR, LFNG, LIMCH1, LIPK, LMOD1, LPL, LRP1, MAL, MAP2, MAP2K4, MAP3K7, MAPK11, MAPK15, MAPK3, MAPK8, MAPT, MCF2, MCF2L, MCHR1, MDFI, MED1, METTL21C, MIS18BP1, MMD, MMP14, MNAT1, MORC1, MSX1, MTHFD1, MYH6, MYL6, MYO5A, NAP1L5, NCK2, NFKBID, NKX6-1, NMNAT1, NOP53, NOTCH3, NPM1, NPY2R, NRARP, NRK, NRP1, NRROS, NSDHL, NUBP1, NUCKS1, NUFIP1, NUP205, OGT, OPHN1, OPRL1, OR10K2, OR2T5, OR52N5, OTULIN, P2RY1, PAK1, PAK3, PARP6, PBK, PCM1, PDGFRB, PF4V1, PGLYRP1, PGM3, PHB1, PHF8, PHGDH, PHOX2B, PIDD1, PIK3R4, PINK1, PKD1, PKDCC, PLCB1, PLEK, PLXNA2, PMAIP1, PMEPA1, PNPLA1, PON1, PPARA, PPBP, PPM1A, PPP1R10, PRKAG1, PRKCH, PRKD2, PRMT1, PRMT2, PROS1, PSEN1, PSMA2, PTGER3, PTHLH, PTPN9, PTPRC, PTPRM, PTPRZ1, PUS3, RAB3GAP2, RALGAPB, RASAL3, RBM15, RBM20, RDX, RGS2, RHOU, RIOK2, RIPK2, RLF, RNASE10, RNF115, RNF14, RPL12, RPL35A, RPS19, RRAGC, RYBP, S100A1, S100A7, S100A9, SCMH1, SCN10A, SCN1A, SCOC, SEC24C, SELENOK, SEMA4G, SERPINB3, SETD3, SHANK2, SHISA6, SIN3A, SIN3B, SLC1A3, SLC24A3, SLITRK3, SMG5, SOCS3, SORL1, SORT1, SOX6, SPIN2B, SPIRE2, SPOCK2, SRC, SRF, SRPRA, SS18L1, STAT1, STMN1, STX4, STYX, SUMO4, SYN1, SYNE2, TACSTD2, TAF12, TANC1, TAOK1, TARM1, TBX3, TCF7, TFAP2C, TGFB1, THBS1, TIMP2, TLR2, TNF, TP73, TREM2, TRPA1, TWF1, TWIST1, TWSG1, TXN, UBQLN1, UBQLN2, UBR2, UCP3, USP14, VPS37B, WDR35, WNT2, WNT3A, WNT5A, XRN2, YJU2, ZBTB1, ZBTB7B, ZFP36, ZFP36L1, ZP3
Column: bt-30-1-98-supple2.xlsx-GO_BP-Unnamed_340

Genes (390): AATF, ABCD1, ACR, ACSL1, ACTN4, ADCY10, ADGRB3, ADGRL2, AEN, AGO2, AGTPBP1, AHI1, AKAP8L, ALDOA, ALKBH5, ANAPC1, ANG, ANGPT1, ANGPT2, AP4M1, APLP1, APOA1, APOE, ARC, ARFGAP3, ARRB1, ATAD5, ATF4, ATG101, ATG5, ATP1A4, ATP2A3, ATP5PF, ATP6V0A4, ATP7A, AURKB, BAMBI, BAZ1B, BID, BMP4, BRAF, CADM4, CALCA, CALR, CAMK1D, CAPZA1, CARD11, CARD9, CARMIL1, CASP2, CASP3, CCL17, CCL19, CD14, CD40, CD59, CD68, CD79A, CD8A, CDYL, CEACAM1, CFLAR, CHAC2, CHD7, CHD8, CHRNA10, CRLF1, CRLS1, CSDE1, CTDSP1, CTR9, CTSA, CXCL12, CYP26B1, DEFB106B, DERL3, DHFR2, DKK1, DNAAF19, DPP4, DUOX1, E2F1, ECPAS, EGLN1, EHHADH, ELOVL1, ENO1, ENTPD5, EPB41, EPHA7, EPHB6, ERBB3, ERBB4, ESRRA, ESYT1, ETS1, EXO1, EYA1, F2R, FBXL6, FCER1G, FGF12, FGF4, FGF8, FHL2, FLCN, FMOD, FOXC1, FOXJ1, FXYD1, FZD5, GAL, GATA1, GATA2, GBP3, GBX2, GEM, GLRA1, GNAI2, GNB1, GPD2, GPI, GPM6B, GPR183, GPR27, GPR65, GPX1, GRAMD2A, GSN, GSTM3, GSTP1, GUCY1A2, GZMB, H3C1, HAVCR2, HDAC1, HES1, HHEX, HLA-B, HLA-C, HMGB2, HMGCR, HMGCS1, HMOX1, HMOX2, HNF1A, HNF1B, HOXA11, HOXC6, HOXD10, HS3ST2, HSD17B2, HSPA5, HSPB1, HSPD1, HTR2A, ICAM5, ID1, IFNA4, IFNE, IGFBP2, IL22, ING5, INS, INTS13, ITGA1, ITGAM, ITGAX, ITGB2, ITGB7, ITSN2, JUNB, KANK2, KCND2, KCNE1, KCNJ6, KCNQ1, KDM6B, KIF14, KIF1B, KIF25, KLF4, KLHL20, KLRK1, KMT5B, KRIT1, KRT18, KRT36, KRT6A, KRTAP12-4, LGALS1, LGALS3, LIMD1, LIPN, LLGL2, LMAN1L, LMOD3, LPAR3, LRP1, LRP6, LSM11, MACIR, MAP3K7, MAP4, MAPK9, MAPT, MBD4, MBP, MDM2, MEF2A, MFN1, MIOX, MMP12, MNAT1, MNDA, MT1G, MTHFR, MUC1, MYDGF, MYH10, MYLK, MYOZ1, NANOS2, NAPEPLD, NBN, NDE1, NFE2L2, NFKBID, NHLRC3, NIN, NIPSNAP2, NKD1, NLGN1, NLGN2, NLGN3, NOP53, NOTCH1, NR2F2, NRARP, NRCAM, NRP1, NSFL1C, NSRP1, NUDT14, NUP62, ONECUT2, OR10K1, OR10K2, OR14I1, OR51B5, OR52N2, OR56A5, OTX2, OVOL2, OXT, P2RY2, PALM, PAWR, PBX1, PCID2, PDPK1, PDS5A, PDXP, PGM5, PGR, PHF1, PIAS1, PICK1, PIK3R3, PIM3, PKD2, PML, POU1F1, PPARD, PPFIA1, PPM1F, PPP1R16B, PPP2CA, PRF1, PRKAR1A, PRKCD, PRKCI, PRMT1, PROX1, PSMA3, PSMD6, PSMD9, PTGER4, PTH1R, PTPN23, PTPRD, PTPRJ, PTPRR, PYCR2, PYGO2, RAB7A, RAB8B, RAC1, RALGAPA2, RBP4, REST, RETN, RFTN1, RGS3, RHOBTB3, RICTOR, RILPL2, RIMS2, ROCK1, RPL13, RPL38, RPS21, RPS6KA6, RSPH1, RTN4, RTN4R, S100A12, SAG, SCCPDH, SCN1A, SCN1B, SDHAF2, SEMA3D, SEMA4A, SEMA6A, SERPINF2, SFPQ, SFRP1, SLC16A9, SLC25A12, SLC2A4, SLC35D3, SLC38A2, SLC44A1, SLC4A3, SMURF1, SND1, SNX3, SOCS3, SOX2, SPEF1, SPHK1, SPTBN4, SPTBN5, SSH1, SSH3, SSR1, STAB1, STAR, STAT1, STAT3, STAT5B, STRA8, STX1A, STXBP1, SVIP, SYN2, TAF1, TARBP2, TARM1, TBC1D1, TBC1D10C, TBC1D3F, TBK1, TLR4, TMEM131L, TOP2A, TOR1A, TPM1, TRIM36, TRPT1, TRPV5, TSG101, TSPO, UBA52, UBE2D3, UBQLN1, UPP1, USF1, USP17L2, USP47, VCL, VIP, WASF1, WDR48, WNT3A, WNT5A, XBP1, ZEB1, ZEB2
Column: bt-30-1-98-supple2.xlsx-GO_BP-Unnamed_341

Genes (397): ABCB4, ACTG1, ACTL6A, ACTN3, ADAM9, ADGRL3, AGTRAP, AK3, AKR1C3, ALDH5A1, ANKS1A, ANXA2, ANXA3, AP3B1, APAF1, APBA2, APEX1, APOA1, ARHGEF7, ASAH2, ATM, ATP11A, ATP13A2, ATP2B1, ATP8B4, ATRX, BAD, BAX, BBS4, BCL2, BCL6, BEND6, BIN2, BLID, BOK, BPIFB1, BTG2, BTK, CACNA1D, CAMK2A, CAMSAP3, CAPZA2, CARD10, CAV1, CCL11, CCL18, CCL21, CD163, CD19, CD36, CD40LG, CDC42, CDK5R1, CDK5RAP2, CEACAM6, CITED1, CLEC4G, COBL, CPAP, CROT, CTTN, DCAF1, DDAH1, DEFB105B, DGKZ, DLL1, DNAJC11, DNM3, DPP6, DSCAML1, DSTYK, DUOXA1, DUSP21, DYDC2, DYNAP, DYNC2I2, E2F2, ECT2, ENO2, ENOPH1, EPHA1, EPHA8, EPS8, ERBB4, EREG, ESRRB, ETS2, EZH2, F2RL1, F7, FAT4, FBXL5, FBXO5, FER, FEZF2, FGA, FGF14, FGF5, FGF9, FGFR1, FLT3, FOXD1, FOXD3, FOXF1, FOXQ1, FXYD3, FYN, GATA3, GCKR, GCLC, GDF15, GFI1, GLRA2, GNG7, GNRH1, GPLD1, GPRC5A, GPRC5B, GPX4, GRB2, GREM1, GRM4, GSTM4, GZMM, H3C13, H3C15, H3C4, HAP1, HAUS7, HAVCR2, HDAC2, HDGFL3, HINFP, HLA-C, HLA-DPA1, HMGCS1, HMGN1, HMOX1, HNF1B, HOXC9, HPGDS, HPRT1, HS3ST1, HSF1, HSPA9, HSPG2, HTR1B, HTR2B, HTR2C, HYAL1, ID2, IFNA5, IGF1R, IGFBP5, IGSF22, IHO1, IMMP1L, ING4, INPP5F, INSIG1, IQSEC2, ITGB1, ITGB3, ITK, JUN, JUP, KALRN, KANK1, KAT2A, KCND3, KCNJ8, KCNS3, KEAP1, KIR2DL4, KIR3DS1, KLHL13, KRTAP10-12, KRTAP24-1, KRTAP4-8, LAMA5, LARP1, LGALS3, LIMK1, LLGL1, LPGAT1, LRFN4, LTA, LTF, LY96, MAFB, MAPK10, MAPK15, MAPK9, MAPT, MARCKS, MARK4, MBP, MDM2, MDM4, MECR, MEF2C, METAP1, MFN2, MGA, MKS1, MPG, MPL, MSH2, MSH6, MTBP, MTMR12, MTR, MYC, MYH11, MYO15A, MYOD1, NABP1, NEDD4, NEUROG3, NFKB1, NIPBL, NMUR2, NOP53, NOS3, NOTCH2, NR1H4, NR4A1, NT5C1B, NTF3, NUSAP1, OLA1, ONECUT1, OR10AG1, OR10K1, OR51E2, OR52E6, OR5K2, OR5T3, OR6Y1, OSTF1, OTULIN, OXTR, P2RX2, P2RY4, P4HA3, PAFAH1B1, PALLD, PAOX, PER2, PHACTR4, PHKA1, PICK1, PIEZO2, PIK3C2A, PIK3R2, PINK1, PIP5K1C, PKP2, PLSCR1, POC1A, POLB, POU4F2, PPIA, PPP1CA, PPP1R9A, PPP2R1A, PRDX6, PRKAA1, PRKAR1B, PRKD1, PRKN, PRMT9, PROX1, PRTN3, PSAT1, PSMA4, PTAFR, PTEN, PTK2B, PTPN11, PTPRF, PTTG1, PXN, RAC3, RDH14, RGPD5, RGS4, RHBDF1, RHNO1, RHOA, RIOK1, RIPPLY3, RIT2, RNF26, RNF34, ROCK1, ROCK2, RPGRIP1, RPL15, RPL22L1, RPL5, RPLP0, RPS24, RRAS2, RXFP1, S100A14, SAA1, SCN1B, SCN2B, SDC1, SELENOS, SEMA5A, SEMA5B, SERPINA5, SERPINB3, SF3B3, SFRP1, SHANK3, SIX3, SLC11A1, SLC17A5, SLC1A4, SLC25A45, SLC39A12, SLC5A9, SLC9A9, SLIT1, SLIT2, SMPD3, SMURF1, SOCS5, SPDL1, SPRED2, SRSF1, SSR2, STAT1, STAT5A, STAT5B, STAT6, STIM2, STIMATE, STK39, STRADB, STXBP1, SYP, SYT10, TACSTD2, TAF9, TARM1, TBL1X, TCAP, TCF21, TGFB2, THADA, THRSP, TIGD5, TLL1, TM7SF3, TNF, TNFSF12, TNPO1, TNRC6C, TOP2B, TRAPPC9, TREM2, TRIM72, TRPM4, TSLIG3A, TSNAXIP1, TTN, TUBB8, TWF1, TXNL4B, UBAC2, UBB, UBE2G2, UBE2NL, ULK2, USP28, VAMP1, VANGL2, VASH1, VAX2, VCAM1, WAS, WASL, WDR11, WDR36, WDR43, WDR83, WNT5A, WNT8A, ZC3H8, ZEB1, ZFP36L1, ZW10, ZWILCH
Column: bt-30-1-98-supple2.xlsx-GO_BP-Unnamed_342

Genes (390): ABCA1, ABCE1, ACAA1, ACLY, ACTB, ADAM9, ADAT2, ADIPOQ, AGT, AKAP8L, AKT1, ANAPC15, ANXA1, APBA1, APBB1, APOA1, APOB, APOBEC1, APTX, AREG, ARFGEF3, ARHGEF18, ARHGEF7, ASPH, ASS1, ATP2B2, ATP5F1C, ATP5IF1, BAG4, BAIAP2L2, BDH2, BECN1, BRINP3, BRMS1, BST2, CAB39, CACNA1H, CAMK2B, CAMKV, CAPZB, CATSPER3, CAV2, CCAR2, CCDC187, CCL19, CCL24, CCN1, CCN3, CD19, CD207, CD27, CD34, CD74, CDC42, CEACAM1, CEMIP, CFAP44, CFI, CHMP4C, CMTM6, CNNM4, COG7, CORO1C, CPLX4, CRACR2B, CTDNEP1, CXCL17, CXCR3, CYP26B1, DHX16, DHX58, DNAJA1, DOT1L, DRG1, DUOX1, E2F3, EDEM1, ELL3, EN1, ENO3, EPB41L4B, EPHA2, EPHA4, EPHB1, ERBB2, EREG, ESRRG, ETV1, EXOSC2, F2, F2RL2, F2RL3, FABP1, FBN1, FBXL4, FBXW11, FFAR2, FGA, FGB, FGF10, FGF13, FGF19, FGF6, FGFR1, FGG, FIS1, FKBP4, FNDC3A, FOXC1, FOXC2, FOXL2, FRMD5, GADD45B, GARNL3, GAS2, GBA1, GCAT, GDF3, GDI2, GEMIN8, GID8, GINS1, GJC2, GLI1, GLI2, GOT1, GOT2, GPER1, GPR15LG, GPR4, GPSM2, GRIA1, GSK3A, GSTM5, GUCY1A1, GUSB, H1-7, H3C3, HAP1, HAUS4, HDAC9, HES1, HEYL, HLA-DMB, HLA-DPB1, HMGCR, HMOX2, HNMT, HOXA7, HOXC10, HSPG2, HTR2A, HTR3D, HTRA2, IAPP, ICAM1, ID3, IFI6, IFNA6, IFT80, IGF2, IKZF3, IL33, INSIG2, ITGB2, ITGB3, ITLN1, JAK2, KANK1, KBTBD13, KCNE1, KCNF1, KCNH5, KCNJ9, KDM3A, KIF13B, KIF5B, KIT, KLF4, KLHL24, KRT16, KRTAP1-4, KRTAP27-1, L3MBTL1, LBH, LBP, LEF1, LGALS9, LOXL3, LPAR1, LTF, LYN, MAGEA2B, MAP1S, MAP2K7, MC1R, MCF2, MCUR1, MDM2, MECP2, MED12, MEFV, MGRN1, MICU2, MINK1, MOCS3, MRE11, MSX2, MTCL1, MTCL3, MTRR, MUC20, MYB, MYL2, MYOCD, MYOG, MYOM1, NADK, NCKAP5L, NDRG4, NEFL, NKX1-1, NKX2-8, NKX3-1, NOTCH1, NR4A1, NTF4, OPHN1, OR2A42, OR52E8, OR5J2, OR5T1, OR6K3, OR6Y1, OVOL2, OXA1L, P2RX1, P2RY6, PAIP2, PAX7, PDE4B, PDGFC, PDXP, PELO, PELP1, PFKFB2, PGM2L1, PHB1, PHKA2, PICK1, PIGG, PIK3CA, PIN1, PLSCR1, PLXNA1, POLR3D, PON1, PPARD, PPFIA1, PPP1R10, PPP1R15A, PPP2R2D, PRDM15, PREX1, PRKAA2, PRKACA, PRKAR1A, PRKAR2A, PRKN, PRPF40A, PSMA5, PSME4, PTCH1, PTEN, PTGER3, PTGS2, PTPA, PTPN11, PTPN6, PTPRA, PTPRD, PTPRG, QPCT, RAB8A, RAC1, RAG1, RAP2A, RBM24, RGS2, RHOH, RILPL2, RINT1, RIOX1, RNF20, RPL10, RPL17, RPL7L1, RPRD1B, RPS2, RPS27, RPSA, RTF1, S100A8, SAXO6, SCARB1, SCEL, SCIN, SCN2A, SCN4A, SELENOP, SEMA3E, SEMA4C, SEMA5A, SERPINB4, SFRP2, SHANK1, SIN3A, SKP1, SLC1A5, SLC27A6, SLC2A1, SLC45A3, SLF1, SMAD3, SNCAIP, SNX16, SOD1, SORCS3, SOS1, SOX8, SPHK1, SRD5A3, SRGN, SRSF2, SSR3, STAC2, STARD13, STAT3, STAT6, SYK, SYT1, TAL1, TBC1D12, TBL1X, TBPL1, TBX21, TCF15, TCF21, TCF25, TFAP2A, TGFB1, TGFBR1, TIMM10B, TLL2, TMBIM6, TMEM216, TMF1, TNFAIP3, TNRC6B, TP53, TPR, TRAK2, TRIM23, TRIR, TSLP, TWIST1, UBA3, UBC, UBE2L3, UNC119, USP17L2, UVSSA, VAMP2, VANGL2, VEGFA, VPS35, WASL, WDR75, WHRN, WNT10B, WNT3, WNT3A, WNT4, WWC3, XCL1, YBX2, ZC4H2, ZDHHC16, ZFP36, ZP3
Column: bt-30-1-98-supple2.xlsx-GO_BP-Unnamed_343

Genes (388): ABCD2, ACAD9, ACP3, ADAM9, ADPRS, AGO2, AGO3, AIF1L, AK1, AKT1, ALDH1A1, ALKBH8, ANG, AP3B1, APBA2, APBB2, APC, ARFGAP2, ARG1, ARL13A, ASAP1, ATF3, ATF4, ATF5, ATP1A1, ATP2B3, ATP5F1B, AURKAIP1, AVPI1, B4GALT1, BAK1, BCAS3, BEST4, BICD1, BLOC1S6, BPNT2, BTRC, BUB1B, CACNA1G, CACNB2, CAMK2D, CAMSAP2, CAV1, CAV3, CCDC88A, CCL1, CCL20, CCNA2, CD28, CD36, CD47, CD79B, CD81, CD83, CDK10, CELF6, CEND1, CLIC4, COA1, CPA4, CPAP, CPNE1, CRB2, CRIPTO, CRLS1, CX3CL1, DDRGK1, DICER1, DNAI1, DNAJC2, DNAJC9, DUOXA2, DVL1, DYRK3, DZIP1, E2F4, EDN1, EIF2AK4, EIF4E, EMC10, EN2, EPG5, EPHA5, EPHB2, ERBB3, ERCC6, ERO1A, ETS1, ETV2, EZR, FABP3, FAM168A, FANCA, FANCM, FBN2, FCHSD1, FCN1, FFAR4, FGB, FGF13, FGF23, FGF7, FGFR1, FGG, FGR, FLCN, FLOT2, FOXA1, FOXA2, FURIN, G6PC2, GATA2, GCHFR, GDF2, GFRA2, GHRL, GLI3, GLRA1, GMFG, GNA11, GNG2, GPC1, GPI, GRHL3, GSTM2, GSTP1, GSTT2B, GUCY1B1, GYG1, GZMA, H3C6, HAAO, HCK, HELZ2, HGF, HLA-DPA1, HLA-DQA1, HNRNPD, HOOK3, HOXC11, HSD17B12, HSD3B1, HSF1, HTR1B, HTR3A, HTT, IAPP, ICAM1, ICOSLG, ID1, ID4, IFNA1, IFNA7, IFNG, IFT20, IGF1, IGFBP3, IGSF9B, INAVA, INTS13, ISLR2, IST1, ITFG2, ITGB3, JUP, KARS1, KCNG1, KCNJ10, KCNN4, KIRREL1, KISS1, KLF4, KLHL3, KMT2E, KRTAP19-8, LACRT, LAMTOR4, LATS1, LCN2, LEF1, LIG4, LIME1, LMNA, LPA, LPIN1, LRFN3, MACIR, MAP2K1, MAP3K5, MAP3K7, MAPK6, MARK2, MARVELD3, MCCC1, MCL1, MCM2, MEF2A, MET, MIA3, MIEF1, MTR, MUC1, MVD, MYO1C, NANOS2, NANOS3, NCDN, NCK1, NCOA3, NDUFC2, NEK2, NELFE, NFKBID, NHERF1, NKX2-1, NKX6-1, NLRP12, NOM1, NPHP1, NPPA, NR1H4, NR2E1, NR2F2, NRP1, NRXN1, NTRK1, NUDT18, NUP93, OR10J4, OR11H7, OR2T27, OR4C13, OR52E4, OR6K3, P2RX3, PA2G4, PAK1, PAOX, PARVA, PAXIP1, PBLD, PDE4D, PDSS2, PFKL, PHEX, PHKB, PIK3CG, PKDCC, PLK1, PLPPR1, PLTP, PML, PON2, POPDC2, POT1, POTEE, PPP3CA, PRKAA1, PRKCA, PRKD2, PRLH, PRNP, PROX2, PRR7, PRRX1, PRUNE1, PSEN1, PSMA6, PSPH, PTEN, PTGER4, PTGS2, PTPRF, PTPRJ, PTPRO, PTTG1IP, RAB13, RAB7B, RAB8A, RAG2, RALA, RALGAPA1, RASA1, RBPJ, RFWD3, RHAG, RHOA, RHOJ, RIT2, RNF114, RPGRIP1L, RPL18, RPL23, RPL26, RPS28, RPS5, S100A9, SATB2, SCN2B, SCN4B, SDC4, SDHAF2, SEC24D, SECISBP2, SEMG1, SERPINE1, SFPQ, SH2B1, SH3BP4, SHANK1, SHANK3, SIRT4, SLC1A2, SLC1A6, SLC25A27, SLC2A2, SLC35B3, SLC35D3, SLC35F1, SLC39A5, SLC51A, SLC9C1, SMAD4, SMAP1, SNAP25, SNX12, SOCS1, SOD1, SOS1, SOS2, SOX17, SPAG6, SPAG9, SPEN, SPINK1, SPIRE1, SRRM4, SRSF12, SRSF3, ST18, STAT5A, STAT5B, STIMATE, STK11, SUPT3H, SYN1, SYT4, TAL1, TBCD, TESC, TFRC, TIMM13, TIPIN, TJP2, TMEM14A, TNF, TP53BP2, TRAF6, TRAPPC4, TTC7A, TTK, TTLL1, TWIST1, UBE2I, UBE2M, UBE2S, UBR2, UFL1, USP33, USP47, UTP15, UTRN, VAMP7, VAPB, VCPIP1, VEGFB, VHLL, VPS35, VPS4A, VSX1, WDR48, WNT3A, WNT5A, WT1, ZBTB7B, ZHX2, ZMYND8, ZNF451
Column: bt-30-1-98-supple2.xlsx-GO_BP-Unnamed_344

Paper: PMC8724844 (part 91 of 138)
